Paper: PMC3721393
Source: Rummagene, which extracts columns of genes from supplementary tables. Genes are given as human symbols even where the study used another organism, and not in the table's order.

Column: bjc2013326a.nxml--Genes
Caption: ESR1, GATA3, XBP1, and CA12 as top-rank genes whose expression negatively correlated with SOX10 (**Table 1**)  Genes whose expression negatively correlates with SOX10 in the TCGA-invasive breast cancer studyFOXA1MLPHESR1aSIDT1AGR2PRR15GATA3XBP1LRFN2CYB561D2P4HTMTBC1D9CA12FAAH2AR
Genes (14): FAAH2, GATA3, TBC1D9, PRR15, CA12, AR, CYB561D2, FOXA1, XBP1, P4HTM, AGR2, MLPH, LRFN2, SIDT1

Column: bjc2013326x2.xls-ACC_Sox10_Gene_Signature-Unnamed_1
Caption: Click here for additional data file
Genes (166): ASXL1, PLSCR3, ZFP82, ZBED3, PCYT1B, ZNF135, PCMTD1, TSPYL5, CNKSR2, MEX3A, SCARB1, ARHGEF10, PDE9A, GPM6B, ZNF286A, FZD7, FGFR1, FZD9, NTRK3, FABP7, SNX27, PNMA3, SCRN2, ZNF444, PRPF18, TMEM201, ZNF821, SEMA4F, TTC3, PACS2, EXD3, SORBS3, CCDC8, TNPO2, NDRG2, GGT7, TMEM63A, ROCK2, CCNB1IP1, ZKSCAN1, EN1, ZNF518A, SCMH1, RPUSD4, POLR2F, ART3, SLC35F3, MIA, EFNA3, LGR6, MAGEE1, NFIX, COL9A2, EFHD1, VPS37D, C19orf44, NLN, SOX4, ZNF667, HIP1R, BCL9L, RFNG, WNK2, NRTN, ABI2, CYP39A1, MAMLD1, APP, SMIM7, PLA2G6, SNAPC2, CDK2AP1, EPHA7, CIART, LRP6, ZNF677, PNMA8A, ACTR3B, PRRT1, TCF7L2, PPP1R1B, FRMD4A, SIX5, GNRH1, KCNH8, HSD11B1L, TTYH1, TET1, ZC4H2, FGFRL1, SHANK2, PCNX2, MYEF2, SEMA4G, SIRT3, ATN1, SOX8, EXOC7, ADGRL1, FOXO3, SAMD4B, LARS1, ATAT1, CITED4, SMO, DPY19L2, RAP2A, DLGAP4, ZMYM3, LRRC8D, CHDH, VGLL4, ELAVL1, CLUL1, MORN4, UQCC6, H6PD, DIRAS1, MTCL2, SPPL2B, SOX10, CHRM3, LONP2, OSR1, HMGXB3, ZNF462, CHST3, SRSF8, CALCOCO1, TGFBR3, RPL3, NRCAM, NOTCH1, CADM1, TEX261, MFGE8, LANCL2, ITGA9, ANKRD53, KIAA1549, VAMP2, USP42, ZBTB20, PLEKHB1, DLX3, ZER1, MGRN1, FGFR2, CXXC4, ZNF71, DUSP8, MLXIP, DCAF8, ROPN1B, CADM4, ZNF664, GDF9, ZNF548, RFLNA, COL9A3, SALL2, ZNF358, TFAP2A, GDF5, ZNF665, TESMIN

Column: bjc2013326x2.xls-Breast_Cancer_SOX10_Gene_Sig-Unnamed_1
Caption: Click here for additional data file
Genes (157): NES, SERPINB5, KLHL13, PIK3C2G, ROPN1, MIA, CHODL, SYT8, SCRG1, GPRC5B, PDE9A, KLK10, HRCT1, EPHB3, FOLR1, KIT, VGLL1, TTYH1, PTPRZ1, FOLH1, MELTF, DMD, CRABP1, PM20D2, BBOX1, MFGE8, FZD7, NRTN, PLEKHB1, KLK5, FBXO32, ZNF462, CHRM3, DSG3, CNTNAP3B, CRISPLD1, MOB3B, FAM171A1, KCNK5, KCNQ4, KRT6B, OPRPN, MRAP2, SOX6, SOX8, S100B, ROPN1B, MRAS, TTC23, PIGR, ITGA9, OSR1, DST, PTCHD1, WWTR1, CMTM7, NDRG2, KCTD14, PADI2, FMO2, CHI3L1, KRT5, SLC6A14, KCNJ16, CLDN8, BCL11A, LOXL4, IRX1, GNG7, KRT15, CHI3L2, CHST3, PAK3, SLC27A6, SLC26A2, MID1, PLP1, FRMD3, STOX2, FOXC1, KLF5, SFRP1, KCNN4, EDN3, KRT17, NFIB, VTCN1, DSC2, PKP1, TRIM2, CX3CL1, NFIX, KLK8, CDH19, FABP7, EN1, A2M, MYH11, ELF5, IL17RD, TCF7L1, ZNF521, KRT14, IFFO2, SHC4, ACTG2, COL9A3, ANXA8L1, CMTM5, PDE1C, S100A1, SYNM, TP63, MYLK, TFCP2L1, RGMA, SUN2, GABRP, MAML2, UGT8, TF, ENTREP1, MMP7, ST8SIA1, ID4, SOSTDC1, LGR6, CDH3, AIF1L, HORMAD1, SOX10, KLK7, GPM6B, FERMT1, NRG2, ART3, PPM1F, CYB5R2, CRYAB, EPHB1, PROM1, CYP39A1, CAPN6, KLK6, ARHGEF9, SAMD5, FAT2, KCNMB1, DSC3, TM4SF18, LAMA1, STAC2, TRIM29, ST3GAL6, BOC, WIF1, PTN

Column: bjc2013326x2.xls-Melanoma_SOX10_Gene_Signature-Gene_name; bjc2013326x2.xls-Summary-MEL
Caption: Click here for additional data file
Genes (140): ZNF827, SDC3, AGPAT1, GREB1, BIN3, MLPH, CRTAP, PFKM, SLC6A8, RPS6KA5, NFATC2, MSI2, GPM6B, SEMA6A, SOX6, PAQR8, LEF1, GAS2L3, ROPN1, ETV5, MPPED2, GPRC5B, FOXD3, GJB1, ZNF697, IRF4, GLUD2, SLC45A2, SOX5, GDF11, ALX1, SPATA6, ST3GAL4, TTYH2, PDE10A, GYG2, POU3F2, LZTS1, BAMBI, P2RX7, KAT2B, TBC1D16, DCT, RXRG, HMG20B, RAB38, PRAME, CRACD, CPN1, MOK, PMEL, SNX10, CAPN3, ST6GALNAC3, ATP1A1, IFT81, PIR, EXTL1, EDNRB, ST3GAL6, IGSF11, INPP5F, FBXO7, TUBB4A, MITF, PMP22, SOX10, ASB9, NRP2, RNF125, MYEF2, PLOD3, PKNOX2, MAN2A2, S100A1, CD63, OTUD7B, PAX3, CDH19, ROPN1B, SGCD, CDK5R1, TRIM63, GAS7, LDLRAD3, COL9A3, SHC4, THEM4, PACSIN2, ERBB3, RNF157, SLC23A2, PLP1, CITED1, TRIB2, CYP27A1, SNX8, SNCA, TYR, DUSP4, INPP4B, CDK2, CNP, ST3GAL5, PHACTR1, PHLDA1, PLEKHH1, TYRO3, CHST10, BACE2, TTLL4, QDPR, ZNF106, TBC1D7, ANKRD54, TMCC2, LYST, ITPKB, TMEM229B, MIA, RENBP, DAAM2, PPT2, PTPRJ, S100B, ARNT2, MBP, MLANA, STK32A, RNF144A, TRIM51, HPS4, TRIM2, SLC35B4, FMN1, STXBP1, IGSF3, SLC6A15, SLC35B2, AP1S2

Column: bjc2013326x2.xls-Neuroblastoma_SOX10_Gene_Sign-Gene_name
Caption: Click here for additional data file
Genes (175): CD63, ALDH1A1, COL9A3, ART3, IL1RAP, MBP, MICALL2, GPM6B, GABBR1, KIRREL1, GAS7, MCAM, MXRA8, RASL12, LRRK2, SOX13, HOXB7, ADGRG6, FHDC1, ABCA9, STEAP1B, PTPRZ1, CPQ, SASH1, COL18A1, NGFR, ITGB8, NIBAN2, PLP1, APOC4, TNS1, HLA-DMA, FOXD3, TSPAN15, LGI4, DAAM2, QKI, HLA-DPB1, PLEKHA4, RASSF4, ITIH5, CADM4, ECM1, A2M, VWA1, FOXF2, TFAP2A, CD74, HES1, PLPP1, DENND2C, MROH1, PODN, RASGEF1C, LTBP2, S100A1, CRYAB, HABP4, LYST, OLFML2A, ABCG2, SDC3, EPDR1, SLC1A4, AFAP1L2, LAMP1, TIMP3, FOLR2, KANK2, EMP1, ERBB3, PMEPA1, FABP7, CDC42EP1, HLA-DRB1, PDGFA, RHOC, CDH19, GSN, ATP10B, TMBIM1, GPR17, MYOT, RHBDF1, MPZ, ABLIM3, MIA, ZCCHC24, CAVIN3, GLI3, WFDC1, AXL, COL28A1, AFAP1L1, SOX2, TSPAN11, PKNOX2, ACSM5, HS2ST1, EDNRB, SOX8, LAMA2, HEY2, OLFML2B, HLA-DRA, BPI, DYNC1I1, ATP1A2, CNP, APOD, CADM3, SHC4, SIRPA, TFAP2C, SPSB1, FSTL3, AHR, CPXM2, PDGFB, PLBD1, HLA-DRB5, ANGPTL7, HLA-DPA1, FAM167B, FOXS1, SDF4, ADAM23, MATN2, CMTM5, RHOJ, FBXO44, ABCA8, S100B, GPC1, SPTBN1, PLAT, COX7A1, MAP1A, ICMT, HIPK1, DKK3, ARHGEF26, SNX21, SLC15A3, TIMP4, ASPA, NTM, TMEM184B, APOE, ST6GALNAC2, VAT1, PMP2, PLEKHB1, NRBP2, ADAMTS15, PLAC9, FST, SEMA3B, RHOQ, PRDM16, ITGA7, COL8A1, TTYH1, FXYD1, F2RL2, DOCK1, INSC, HMCN1, SOX10, SYDE1, ACSBG1, RFTN2, GRAMD2B, KIAA1755, SLC16A4

Column: bjc2013326x2.xls-Summary-ACC
Caption: Click here for additional data file
Genes (137): CHDH, TSPYL5, SPPL2B, ZNF677, PPP1R1B, PNMA3, CHRM3, TESMIN, TCF7L2, DUSP8, SCARB1, FOXO3, HSD11B1L, CITED4, COL9A2, MAMLD1, RPL3, PLEKHB1, GDF5, KCNH8, MEX3A, VGLL4, PRPF18, DLGAP4, SOX4, CXXC4, CCDC8, PCNX2, CYP39A1, PNMA8A, OSR1, ZFP82, RPUSD4, PACS2, UQCC6, MAGEE1, FGFRL1, NDRG2, USP42, FZD7, PLA2G6, TGFBR3, CADM4, GDF9, NRCAM, SHANK2, SIX5, SEMA4F, GPM6B, APP, TNPO2, SOX8, NFIX, FGFR1, ELAVL1, CADM1, ZBTB20, KIAA1549, SORBS3, SMO, ZNF444, DLX3, ZNF667, SCRN2, SIRT3, SRSF8, ZNF548, SNAPC2, ZNF358, ZNF135, LGR6, PCMTD1, C19orf44, ZNF71, NRTN, CHST3, NTRK3, MYEF2, ZC4H2, SALL2, LANCL2, EFHD1, HIP1R, CDK2AP1, MGRN1, ATAT1, ASXL1, TMEM63A, TTC3, ABI2, HMGXB3, MIA, LRP6, ZKSCAN1, DPY19L2, FGFR2, LRRC8D, LARS1, VPS37D, SMIM7, ACTR3B, TTYH1, PCYT1B, FRMD4A, EPHA7, SLC35F3, RFNG, VAMP2, CALCOCO1, ZNF286A, DCAF8, SOX10, ITGA9, RAP2A, GGT7, PDE9A, ZNF821, CIART, SCMH1, COL9A3, ART3, ZNF664, ADGRL1, PRRT1, RFLNA, SEMA4G, GNRH1, NOTCH1, EXD3, MORN4, ZNF462, MFGE8, ROPN1B, FABP7, WNK2, TMEM201, EN1

Column: bjc2013326x2.xls-Summary-BCC
Caption: Click here for additional data file
Genes (149): SAMD5, FAM171A1, PDE1C, SOX6, CX3CL1, GABRP, BCL11A, ACTG2, KLK8, PLP1, LGR6, SYNM, S100A1, VGLL1, PAK3, RGMA, COL9A3, PLEKHB1, A2M, KRT17, KLK5, FAT2, CYP39A1, KRT6B, CNTNAP3B, OSR1, SHC4, SYT8, IFFO2, GPRC5B, PTCHD1, KLHL13, SOX8, PTN, PIK3C2G, DMD, SLC26A2, CHI3L1, MRAP2, MELTF, FZD7, FOLH1, NDRG2, ART3, CHRM3, STOX2, CAPN6, MFGE8, HRCT1, CMTM5, DSC2, SOSTDC1, EN1, TRIM2, NES, TTC23, ITGA9, KLK7, ZNF521, IRX1, CRABP1, FOLR1, ST8SIA1, SFRP1, CDH3, MID1, FBXO32, CHST3, ROPN1, EPHB1, PIGR, FOXC1, KCNJ16, KRT15, KCNMB1, IL17RD, BBOX1, CDH19, SLC6A14, MOB3B, SOX10, NFIB, UGT8, ROPN1B, GNG7, STAC2, CLDN8, KRT14, MIA, KCNN4, OPRPN, PADI2, TFCP2L1, WWTR1, CHODL, FABP7, EDN3, FRMD3, BOC, PM20D2, GPM6B, FMO2, SERPINB5, KIT, KLK10, DST, KRT5, CRYAB, EPHB3, ZNF462, MYH11, SLC27A6, AIF1L, CHI3L2, CYB5R2, NFIX, MMP7, PPM1F, DSG3, NRG2, ARHGEF9, FERMT1, MYLK, NRTN, DSC3, TP63, S100B, PROM1, LOXL4, MRAS, PDE9A, KCNK5, PKP1, TF, MAML2, ANXA8L1, ELF5, TRIM29, PTPRZ1, WIF1, HORMAD1, SCRG1, KCTD14, CMTM7, ENTREP1, KLK6, CRISPLD1, TTYH1, ID4
